Paper: PMC7286817
Source: Rummagene, which extracts columns of genes from supplementary tables. Genes are given as human symbols even where the study used another organism, and not in the table's order.

Column: 41388_2020_1327_MOESM4_ESM.docx-0-Supplementary_Table_S3_Q-MSP_Primer_List
Caption: Q-MSP. The sequences of primers used in this study are shown in Supplementary Table **S3**  Supplementary Table S3. Q-MSP Primer List
Genes (20): ACTB AGAP2 ALPL ANGPTL2 ATP2A1 CALML5 DNAJC5G FDFT1 GNMT GPT HOXB3 KLK11 LMF1 LY6D LYNX1 MAL MRGPRF NKPD1 SH2D3C TNNI2

Column: 41388_2020_1327_MOESM5_ESM.docx-0-Supplementary_Table_S4_Results_of_the_ROC_curve_analysis_the_sensitivity_specificity_and_cut_off_value; 41388_2020_Article_1327.nxml--Genes
Caption: showing the greatest accuracy were determined based on sensitivity/specificity, as indicated in Supplementary Table **S4**  Supplementary Table S4. Results of the ROC curve analysis, the sensitivity, specificity, and cut off value
Genes (19): AGAP2 ALPL ANGPTL2 ATP2A1 CALML5 DNAJC5G FDFT1 GNMT GPT HOXB3 KLK11 LMF1 LY6D LYNX1 MAL MRGPRF NKPD1 SH2D3C TNNI2
